Paper: PMC11257592 (part 2 of 3)
Source: Rummagene, which extracts columns of genes from supplementary tables. Genes are given as human symbols even where the study used another organism, and not in the table's order.

Column: media-2.xlsx-8_Placenta_Female_DMRs-geneSymbol
Genes (1366): ABCA13, ABCA2, ABCB5, ABCC2, ABCC4, ABHD12, ABHD12B, ABLIM2, ABR, ACADSB, ACAN, ACKR3, ACSBG1, ACSL1, ACSS3, ACTG1, ACTL6B, ACTR2, ACTR3C, ACTRT2, ACVR2A, ACY3, ADAMTS7, ADAMTSL3, ADAP1, ADARB1, ADARB2, ADCY1, ADCY4, ADCY7, ADCYAP1R1, ADD2, ADGRB1, ADGRD1, ADGRE2, ADGRE5, ADGRL1, ADGRV1, ADH5, ADRA2A, ADRA2C, ADRB1, ADSS1, ADTRP, AEBP2, AFF3, AGA, AGBL1, AGBL4, AGTR2, AGTRAP, AHCY, AICDA, AIFM2, AIM2, AIRIM, AJAP1, ALCAM, ALG10, ALK, ALKBH7, ALPK1, ALS2, AMT, ANKMY1, ANKRA2, ANKRD30A, ANKRD30BL, ANKRD36C, ANKRD62, ANO2, ANO8, ANO9, AOAH, AOC1, AP1AR, APAF1, APC, APC2, APLN, AQP12A, AQP12B, ARAP3, ARC, ARF6, ARFGEF2, ARHGAP15, ARHGAP25, ARHGAP28, ARHGAP44, ARHGAP6, ARHGEF19, ARHGEF28, ARHGEF4, ARHGEF9, ARID1A, ARID3A, ARIH2, ARK2C, ARL15, ARL4D, ARMC9, ARMCX4, ARNT, ART3, ARX, ASAH2, ASAP1, ASAP2, ASB18, ASIC2, ASIP, ASTN2, ASXL2, ATP1A4, ATP2A1, ATP2A2, ATP2A3, ATP4B, ATP6AP2, ATP8A1, ATP8B3, ATRX, ATXN1L, ATXN2, ATXN7, BAMBI, BBC3, BCL2A1, BCL2L13, BCO2, BCOR, BCORL1, BEND4, BFSP2, BGN, BHLHA9, BICRAL, BIRC2, BMPER, BNC1, BORCS5, BPIFA2, BRD1, BRMS1L, BRSK2, BSPH1, BTRC, BUD23, C10orf53, C11orf87, C18orf63, C19orf67, C1QTNF4, C1orf115, C1orf94, C20orf203, C4orf50, C5orf22, C8A, C9orf72, CA10, CACNA1A, CACNA1C, CACNA1E, CACNA1G, CACNA1I, CACNA2D1, CACNA2D4, CACNB2, CADM1, CADM2, CAMK1D, CAMK4, CAMKMT, CAMTA1, CAP2, CAPRIN1, CASKIN1, CASQ1, CAVIN4, CBFA2T3, CBX3, CBX4, CBY2, CCDC102B, CCDC112, CCDC152, CCDC158, CCDC171, CCDC177, CCDC185, CCDC187, CCDC42, CCDC51, CCDC74A, CCDC80, CCL1, CCSER1, CCSER2, CCZ1B, CD109, CD226, CD300C, CD83, CD93, CD99L2, CDA, CDC16, CDC37, CDH12, CDH13, CDH15, CDH2, CDH20, CDH4, CDH6, CDH8, CDK14, CDK20, CDON, CDX4, CEACAM7, CEBPA, CEP55, CFAP20, CFAP298-TCP10L, CFAP77, CFAP92, CFAP97D2, CHAT, CHD5, CHD7, CHI3L2, CHMP6, CHRNE, CHST15, CHST8, CIBAR2, CIMAP2, CIT, CLASP1, CLASP2, CLDN3, CLEC16A, CLINT1, CLIP4, CLMP, CLNK, CLNS1A, CMIP, CMKLR1, CMYA5, CNBD1, CNFN, CNKSR3, CNPY1, CNTLN, CNTN1, CNTN3, CNTN4, CNTN5, CNTNAP2, CNTNAP3, COBL, COL13A1, COL22A1, COL26A1, COL27A1, COL4A2, COL5A1, COL6A1, COL6A2, COL6A5, COPRS, CORIN, CORO1C, COX7A1, CPA6, CPLX1, CPLX2, CPN1, CPS1, CPXCR1, CPXM1, CRACR2A, CRBN, CRHBP, CRTAC1, CRYGD, CRYM, CSE1L, CSMD1, CSMD3, CST5, CST9, CTBP2, CTIF, CTNNA2, CTNNA3, CTNND2, CTPS2, CUBN, CUL3, CUX2, CWC15, CYB5B, CYP11B2, CYP27A1, CYP27B1, CYP2E1, CYP4F22, CYTH1, CYYR1, DAAM1, DACH1, DACH2, DACT2, DAOA, DCAF16, DCAF8L2, DDC, DDI1, DDX19B, DENND1A, DENND1B, DENND1C, DENND2B, DGKK, DHFR2, DIAPH2, DIPK1A, DIS3L2, DKK2, DLG2, DLGAP1, DMRT2, DMRT3, DNAAF5, DNAH17, DNAH3, DNAH5, DNAH7, DNAH8, DNER, DNMT1, DOCK11, DOCK3, DOCK4, DOCK9, DOK5, DOK7, DOT1L, DPP10, DPP6, DPYS, DPYSL4, DRAXIN, DRC11, DRD5, DROSHA, DSCAM, DSCAML1, DST, DTD1, DTNA, DUSP15, DYNC1I1, DYNC2H1, EBF2, EDA, EDIL3, EEPD1, EFCAB6, EFNB1, EGFR, EHHADH, ELAC2, ELN, ELP4, EN1, EN2, ENAH, ENOPH1, ENOX1, ENOX2, ENPP6, EPAS1, EPC1, EPHA10, EPHA3, EPHA6, ERC2, ERICH6B, ERMAP, ESRRG, ESYT2, ETS1, EVI5L, EVPL, EVX2, EXD3, EYA1, EYS, FAHD2A, FAM107A, FAM120C, FAM135B, FAM156A, FAM163B, FAM171A1, FAM20C, FAM221A, FAM240B, FAM47C, FAM53A, FAM53B, FAM9B, FANCC, FARP2, FBLN5, FBN1, FBRSL1, FBXL7, FCGBP, FCHSD2, FCN2, FCRL5, FER1L6, FFAR1, FFAR2, FFAR3, FGD1, FGD5, FGF17, FGF19, FGF8, FGF9, FGFR2, FLRT2, FLYWCH2, FMN1, FMN2, FMNL3, FNTA, FOXD4L5, FOXL2NB, FOXP1, FREM2, FRMD4A, FRMD5, FRMPD4, FST, FTCDNL1, FZD6, GABRB3, GAGE2A, GAL3ST3, GALNT14, GALNT9, GALNTL6, GARIN1B, GAS7, GATA3, GBX2, GCNT2, GDF10, GFPT2, GFRA1, GGN, GIPR, GJA3, GJE1, GLDN, GLI2, GLP2R, GLT8D1, GMDS, GNAI1, GNG13, GNG4, GNG7, GOLM1, GPC3, GPC4, GPC6, GPCPD1, GPD1L, GPR132, GPR135, GPR139, GPR143, GPR65, GRB10, GRIA1, GRIA3, GRID1, GRID2, GRIK2, GRIK3, GRIK4, GRIN2C, GRIN3A, GRIP2, GRIPAP1, GRM2, GRM7, GSC, GSG1L, GSPT2, GTF2IRD2B, GTF3C4, GUCY1A1, H1-7, H3-5, HAAO, HACD1, HAND1, HAO1, HCAR2, HCRTR2, HDAC4, HDAC8, HEMK2, HHEX, HIF1AN, HIF3A, HIP1, HIPK3, HIVEP3, HK1, HK2, HMCN1, HORMAD1, HOXA4, HOXA7, HOXB7, HPF1, HPGD, HPGDS, HPSE2, HRH1, HS3ST3B1, HS3ST4, HS6ST1, HSD17B11, HSDL1, HSF2, HSPA12A, HTR1B, HTR1E, HTR2A, HTR5A, HTRA3, HUS1, HYDIN, IDE, IDO2, IFT56, IGFBPL1, IGSF1, IGSF21, IL10RA, IL15, INTS9, IQCF3, IQSEC2, IRF2, IRF8, IRX4, ISG20, ISL2, ISM1, ISX, ITGA8, ITGA9, ITGAL, ITGAM, ITGB8, ITIH2, ITPR2, ITPR3, JAK1, JAKMIP1, JAKMIP3, JARID2, JOSD1, JPH2, JPH3, JRKL, KALRN, KANK4, KAT5, KAT6A, KATNAL1, KAZN, KCNAB2, KCNG1, KCNG2, KCNH8, KCNIP1, KCNIP2, KCNIP3, KCNIP4, KCNJ12, KCNJ18, KCNJ2, KCNJ8, KCNK2, KCNK3, KCNMA1, KCNS3, KCNU1, KCTD15, KDM4C, KHDRBS3, KIAA0825, KIAA0930, KIAA1549L, KIAA1671, KIAA2012, KICS2, KIF13B, KIF19, KIF1A, KIF6, KIRREL1, KIRREL3, KLF12, KLHDC7A, KLHDC8A, KLHL13, KLHL14, KLHL15, KLHL4, KNDC1, KRT5, KRTAP5-11, KSR2, L3MBTL4, LAMA3, LANCL2, LARP4B, LDB2, LEF1, LETM1, LFNG, LHFPL5, LIN28B, LINGO1, LINGO2, LMBRD1, LMF1, LMTK1, LOC400499, LONRF3, LRP8, LRRC38, LRRC3B, LRRC4C, LRRC69, LRRIQ3, LRRK2, LRRN1, LTBP4, LVRN, LY75-CD302, LYLDT1, LYPD8, LYPLA1, LYRM4, LZTS3, MACF1, MAD2L2, MAF, MAFB, MAGEA8, MAGEB5, MAGI2, MAGI3, MAN2B1, MANEA, MANSC1, MAP3K10, MAP3K15, MAP3K5, MAP4K4, MAP7D3, MAPRE3, MARCHF5, MARVELD3, MAST3, MBOAT2, MC2R, MCCC1, MCF2L, MCM3, MCTP1, MCU, MED13, MED9, MEI4, METAP1D, METTL25, MGAM, MGMT, MGST1, MIB2, MICALL2, MILR1, MIPOL1, MKRN1, MKRN2OS, MMP17, MMUT, MN1, MNDA, MORF4L1, MOS, MPHOSPH6, MPPED1, MRGPRX2, MROH5, MRPS31, MS4A6E, MSH3, MSRA, MSRB1, MSRB3, MSX1, MTA3, MTMR7, MTMR8, MTUS2, MUC16, MUC19, MYBPC1, MYH3, MYH7, MYH9, MYLIP, MYO16, MYO18B, MYOCD, MYT1L, MZT2A, NAALADL2, NACAD, NACC2, NALF1, NANOS3, NAT14, NBEA, NCAPH, NCKAP5, NDST4, NDUFA11, NECAB2, NEDD1, NEDD9, NEK1, NEK7, NELL1, NEURL1B, NEUROD6, NEXMIF, NFATC2, NFIC, NHSL1, NID2, NIPSNAP1, NKAIN4, NLGN4X, NLRC3, NMT1, NONO, NOS1, NPIPB3, NPS, NPTX1, NPTX2, NPVF, NR2E1, NR3C1, NR3C2, NR4A2, NR5A1, NR5A2, NRCAM, NRG1, NRG3, NRN1, NRROS, NSD3, NSG2, NSUN7, NT5C2, NT5M, NTM, NTN1, NTNG2, NTSR1, NXN, NXPE2, NXPE4, NXPH1, NYAP2, OC90, OLFM1, OLFM3, OLIG3, OPCML, OPHN1, OPLAH, OPRK1, OR11H2, OR14I1, OR1F1, OR2F2, OR4C13, OR4C46, OR4D10, OR52W1, OR56A1, OR56A3, OR6N2, OR7A17, OR7A5, OR7C1, OR8A1, OR8B8, OSBPL3, OSBPL6, OSTF1, P2RX7, P2RY1, P2RY11, PABPC1L2A, PABPC3, PABPC5, PACS2, PADI2, PADI4, PALLD, PALS1, PARP11, PARVB, PASD1, PAX5, PAX6, PBX4, PCBP3, PCCA, PCDH11X, PCDH15, PCDH18, PCDHA10, PCDHGB3, PCDHGB7, PCK1, PCNP, PCNX2, PCSK9, PCTP, PDE3B, PDE4C, PDE6A, PDGFB, PDGFC, PDGFRA, PDILT, PDLIM2, PDLIM5, PDPN, PDSS2, PDXK, PDZRN4, PELI2, PEMT, PEX5L, PFDN4, PFKP, PGLYRP2, PGM5, PHACTR1, PHACTR2, PHACTR3, PHF8, PHPT1, PIK3C2G, PIK3R5, PIK3R6, PIN4, PIP4K2A, PISD, PITPNM3, PITX2, PIWIL3, PJA1, PKIB, PKM, PKN1, PLAC8L1, PLCB1, PLEKHA5, PLEKHG1, PLK2, PLK5, PLS3, PLXDC2, PLXNA2, PLXNA4, PMAIP1, PMEPA1, PNCK, PNMA1, PNPLA5, PNPLA7, POC5, POF1B, POLR2F, POP7, POU3F4, POU6F1, POU6F2, PPARA, PPARGC1A, PPEF1, PPFIA2, PPP1R15A, PRAMEF1, PRAMEF19, PRDM12, PRDM14, PRDM16, PRDM2, PRDM6, PRDM7, PREX1, PRKAG2, PRKAR1B, PRKD1, PRKG1, PRKN, PRMT8, PRND, PRR16, PRR20A, PRR32, PRR5-ARHGAP8, PRRX2, PRSS55, PRSS57, PRXL2A, PSAT1, PSMA8, PSTPIP1, PTGFRN, PTGS2, PTPDC1, PTPN1, PTPN14, PTPN2, PTPN20, PTPRD, PTPRN, PTPRN2, PTPRS, PTS, PXDC1, PXDN, PYHIN1, QDPR, QPRT, RAB11FIP2, RAB19, RAB28, RAB6D, RAD21L1, RAD51AP2, RADX, RALGDS, RANBP17, RAP1A, RAP1GAP2, RASA3, RASSF5, RBBP7, RBFOX1, RBFOX3, RBM19, RBM48, RBM6, RBPJ, RCC1, REEP5, REV1, RFPL4A, RFPL4AL1, RFT1, RFX1, RFX2, RGPD2, RGS3, RGS6, RGS7, RGS7BP, RGSL1, RHOBTB1, RIMS2, RIN2, RIN3, RNASE11, RNF144A, RNF212, RNF225, RNF24, RNF38, ROBO1, ROBO2, ROR2, RPA2, RPN1, RPS15A, RPS24, RPS6KA3, RPTOR, RPUSD4, RUBCNL, RUNX1T1, RYR1, RYR2, SAP130, SASH1, SATB2, SBK2, SBNO2, SCAPER, SCFD2, SCG2, SCGB2A1, SCIN, SCML1, SCUBE1, SDK1, SEC14L4, SEC14L5, SEC16B, SEC31B, SELENOW, SEMA3C, SEMA6B, SEMA6C, SEPHS1, SERHL2, SERPINA1, SERPINA9, SGCD, SGCG, SGCZ, SGSM1, SH2D3C, SH2D4B, SH3KBP1, SH3PXD2B, SH3RF3, SHANK2, SHANK3, SHB, SHF, SHISA6, SHISAL1, SHROOM4, SIGLEC15, SIGLEC5, SIGLEC6, SIGLEC8, SIK3, SIRAL2, SIRPG, SKI, SLC12A4, SLC12A8, SLC12A9, SLC17A6, SLC18A2, SLC22A3, SLC25A21, SLC25A26, SLC27A6, SLC30A3, SLC35D4, SLC35F4, SLC38A10, SLC44A5, SLC4A1, SLC4A11, SLC5A4, SLC5A9, SLC7A1, SLC9A3, SLC9A9, SLCO5A1, SLFN12, SLFN12L, SLFN5, SLIT2, SLK, SMARCC2, SMCO2, SMIM31, SMIM35, SMNDC1, SMOC2, SMPX, SMS, SNCB, SNTG1, SNTG2, SNX29, SOD1, SORCS2, SORCS3, SORD, SORT1, SOX14, SOX17, SOX5, SOX6, SP140L, SP4, SP8, SPANXD, SPATA18, SPATA31F1, SPATA31G1, SPATA6L, SPEG, SPMAP2, SPOCK3, SPPL2B, SPTA1, SPTBN4, SPTBN5, SPZ1, SRRM3, SSH2, SSX1, ST18, ST3GAL4, ST6GAL2, ST6GALNAC3, ST8SIA2, STAG2, STAP1, STC1, STEAP1B, STK26, STK32B, STK32C, STPG2, STRA6, STXBP5L, STXBP6, SUB1, SUGCT, SULF2, SUMF1, SUSD1, SVIL, SYAP1, SYDE2, SYN3, SYNDIG1, SYNPO, SYT3, SYT4, SYT6, TACC3, TAFA4, TAFA5, TAOK3, TASOR2, TBCK, TBL1X, TBX15, TBX20, TBX4, TCERG1L, TEAD3, TECTA, TENM1, TENM4, TERF1, TESC, TET2, TEX11, TEX44, TEX9, TFAP2C, TFDP3, TFE3, TFEB, TFR2, TGM3, TGM6, THADA, THSD7B, TIAM1, TIMCC, TIPIN, TLE1, TLL2, TMC6, TMC7, TMEM114, TMEM121, TMEM131L, TMEM132B, TMEM132C, TMEM132D, TMEM163, TMEM164, TMEM17, TMEM176A, TMEM176B, TMEM18, TMEM204, TMEM238L, TMEM272, TMEM87B, TMPRSS3, TMPRSS6, TMSB4X, TMTC1, TNFSF18, TNK2, TNN, TNRC6B, TNRC6C, TOM1L1, TOR4A, TOX2, TP73, TPK1, TPM1, TPRX1, TRERF1, TRIM2, TRIM49B, TRIM54, TRIM64C, TRIM71, TRIM9, TRIO, TRMT9B, TRPC4, TRPC5, TRPS1, TSHZ3, TSLP, TSPAN18, TSPAN33, TSPAN7, TSPEAR, TSPYL5, TTC34, TTC39A, TTC39B, TUBA3E, TULP4, TUSC3, TWIST2, TXNRD1, TYRP1, UACA, UBE4B, UBL3, UCN3, UGP2, UNC45B, UNC5A, UNC80, UNCX, UQCC1, USB1, USF3, USP17L3, USP8, USP9X, UST, VANGL2, VAT1L, VAV2, VAX2, VIPR2, VOPP1, VPS54, VSTM2A, VWA5B1, WBP2NL, WDFY4, WDR27, WDR43, WDR45, WDR72, WFDC8, WHRN, WIF1, WNT5A, WSCD1, WT1, WWC3, XKR6, YBEY, YES1, YIPF6, YY1, ZAP70, ZBP1, ZBTB16, ZC4H2, ZDHHC15, ZEB1, ZFHX3, ZFP36L1, ZFTA, ZFYVE1, ZHX3, ZIC3, ZMAT4, ZMIZ1, ZNF143, ZNF19, ZNF232, ZNF235, ZNF354B, ZNF365, ZNF396, ZNF442, ZNF470, ZNF507, ZNF516, ZNF536, ZNF559-ZNF177, ZNF560, ZNF573, ZNF595, ZNF680, ZNF706, ZNF716, ZNF717, ZNF718, ZNF722, ZNF735, ZNF780A, ZNF804A, ZNF804B, ZNF83, ZNRF4, ZPBP, ZPLD1, ZSCAN20, ZSWIM4, ZWINT, ZXDA

Column: media-2.xlsx-9_Placenta_Male_DMRs-ENSEMBL
Genes (895): ABCA13, ABCA3, ABCB10, ABCG1, ABHD16B, ABLIM3, ABR, ACAP2, ACKR3, ACSF3, ACSL4, ACTR3B, ACTRT2, ADAMTS1, ADAMTS10, ADAMTS17, ADAMTS2, ADAMTS4, ADAMTSL1, ADAP1, ADCY2, ADGRB1, ADGRD1, ADGRE1, ADM2, AGBL1, AGO2, AGRN, AGTRAP, AHDC1, AHNAK2, AKAIN1, AKAP7, ALG10, ALG1L2, AMELY, AMER1, AMPH, ANAPC5, ANKRD30BL, ANKRD33B, ANKS1B, ANO3, ANO5, ANTXR2, APTX, AQP7B, AQR, AR, AREG, ARHGAP15, ARHGAP21, ARHGAP42, ARHGEF10L, ARID1A, ARID1B, ARK2N, ARMCX2, ARSJ, ASB18, ASCL4, ASPG, ASTN2, ASXL3, ATAD5, ATF7IP, ATP1A3, ATP2B2, ATP9A, AUTS2, AVL9, BAIAP2L2, BATF, BCHE, BCL11B, BCOR, BEND2, BICD1, BIN1, BIRC6, BMX, BOLL, BPIFB4, BRD3, BRDT, BSPH1, C14orf39, C1QC, C1QL2, C1QTNF8, C4BPA, C8orf34, C9orf72, CA8, CACHD1, CACNA1E, CACNA1H, CACNA1I, CACNA2D1, CACNG8, CADM2, CALN1, CAMK2G, CAMTA1, CAPN8, CARD9, CAVIN3, CBFA2T3, CBLIF, CCBE1, CCDC112, CCDC158, CCDC169-SOHLH2, CCDC175, CCDC185, CCDC187, CCDC42, CCDC71L, CCDC80, CCL25, CCL26, CCN3, CD1D, CD40, CD53, CDC42EP1, CDCA7L, CDH12, CDH13, CDH19, CDH20, CDH23, CDH5, CDH6, CDH8, CDHR2, CELF2, CELF4, CELSR1, CENPVL3, CERS4, CERS6, CHD5, CHD9NB, CHMP6, CHPT1, CHST15, CHST3, CIMIP4, CLDN17, CLYBL, CMIP, CNBD1, CNKSR3, CNNM2, CNTLN, CNTN3, CNTN4, CNTN6, CNTNAP3, CNTNAP5, COL11A1, COL12A1, COL18A1, COL19A1, COL4A4, COL5A1, COL5A3, COL6A2, COL9A3, COMMD6, COMMD7, CPA6, CPED1, CPLX1, CPNE8, CPXCR1, CPXM1, CR1L, CRACDL, CREG2, CRISP2, CRISPLD1, CRPPA, CRY1, CSMD1, CSMD2, CSNK1G2, CT83, CTAG2, CTNNA2, CTNNA3, CTPS2, CTSB, CUX1, CWC22, CWF19L1, CYP2W1, CYP4F3, CYTH4, CYTL1, DAB1, DACH1, DCAF12L1, DCAF12L2, DCC, DCLK1, DDI2, DDX3X, DENND2A, DENND5A, DENND6B, DENR, DGCR8, DGKG, DHFR2, DIS3L2, DISC1, DLG2, DLGAP4, DMD, DMRT1, DMRT3, DNAH14, DNAH5, DNAJB6, DNASE1, DOC2B, DOCK3, DOCK4, DOK6, DOK7, DPF1, DPP10, DPP6, DPYSL4, DRC4, DRC8, DRD1, DSCAM, DSCAML1, DTNA, DYM, DYNC2LI1, DYRK4, EBF1, EBF2, EBF3, ECPAS, EDA, EFCAB6, EFNB1, EFR3B, EGLN3, EIF4H, EIF5, EIF5A2, ELF2, ELFN2, ELMOD1, ELOVL7, EMB, EML6, EN1, ENAH, ENTPD8, EOMES, EPHA10, EPHA3, EPHA6, EPHA7, EPM2A, ERBB4, ERBIN, ERC2, ERG, ERICH1, ETS1, EVC2, EXT1, EXTL2, EYS, F13A1, FAM110C, FAM171A1, FAM240A, FAM47B, FAM53A, FANCC, FARP1, FBP1, FBXL7, FCHO2, FCN2, FGF14, FHIT, FIGNL2, FLRT2, FMN1, FNBP1L, FNDC11, FOXP2, FREM1, FRMD1, FRMD4B, FRMPD4, FSTL5, FXYD6-FXYD2, GABARAPL1, GABRA3, GABRA6, GABRB1, GABRB3, GABRG3, GALNS, GALNT16, GALNT17, GALNT9, GALNTL6, GALR1, GAS1, GAS7, GATA3, GDF6, GDPD4, GEMIN8, GFRA1, GFRA2, GINM1, GLI2, GLIS3, GLT1D1, GMPR, GNAZ, GNB1L, GNG8, GP1BB, GP9, GPC3, GPC6, GPM6B, GPR26, GPR32, GPT2, GRAP2, GREM2, GRIK2, GRIN2A, GRIN3B, GRK5, GRM3, GRM7, GRM8, GRSF1, GRXCR1, GSG1L, GSN, GTPBP10, GVQW3, GYS1, H1-0, H1-7, H2BC1, HAPLN2, HAS2, HCK, HCN1, HDAC4, HECW1, HECW2, HHEX, HLX, HMGA2, HMGCS2, HOMER2, HPCAL1, HPSE2, HRH2, HS3ST4, HSFY2, HSPA12A, HTR1F, HYDIN, IDH3A, IGLON5, IGSF5, IL16, IL36R, IL40, IL7R, ILDR2, INHBB, IP6K1, IQCF1, IQSEC1, ISL2, ITGA7, ITGA8, ITPR2, JAK1, JAKMIP3, JPH2, JPH3, KALRN, KANK1, KATNAL2, KAZN, KCNAB2, KCNC2, KCND2, KCNH1, KCNH5, KCNH8, KCNJ2, KCNK10, KCNK2, KCNT1, KCNV1, KCTD8, KIAA0513, KIAA1217, KIAA1671, KIF1C, KIF22, KIF2A, KITLG, KLHL1, KLHL13, KLHL4, KLK5, KRTAP5-11, KRTDAP, LARGE1, LBP, LCN10, LDB2, LDLRAD4, LDOC1, LHX3, LIG4, LINGO2, LMTK1, LMX1A, LOC102723971, LOC102724023, LOXL4, LRAT, LRP1B, LRP6, LRP8, LRRC3B, LRRC4C, LRRTM4, LSAMP, LY6H, LY6L, MAB21L4, MACF1, MAD1L1, MAG, MAGEB10, MAGEB16, MAGI1, MALRD1, MAMLD1, MAP3K19, MAP3K7, MAPKAP1, MARCHF4, MB21D2, MCF2L, MDGA2, MECOM, MED10, MEF2C, MEI4, MEIS3, MGAT4C, MGAT5B, MLLT1, MMP16, MMP26, MN1, MOB3A, MROH5, MRPL15, MS4A4A, MSANTD4, MSLN, MSRA, MSRB3, MT1HL1, MTAP, MTDH, MTUS2, MUC5AC, MUSK, MXRA8, MYH14, MYO1B, MYOM2, MYT1L, NAALADL2, NAF1, NALCN, NAV3, NBDY, NBEA, NDST4, NECTIN2, NEGR1, NEK6, NETO1, NEURL3, NEXMIF, NFATC1, NFIB, NFIC, NKAIN2, NKD1, NLGN4Y, NLRP1, NLRP8, NME1, NMRK2, NOC4L, NPFFR2, NPHS1, NPIPA7, NPPB, NPTX2, NRN1, NRXN3, NT5C1A, NTM, NTN1, NTSR1, NUCB1, NXN, NXPE1, NYAP2, OBSCN, OGDHL, OLA1, OLFM1, OLFM2, OLFM4, OMA1, OR2L13, OR2L3, OR2Y1, OR3A2, OR4C46, OR4N2, OR51B5, OR52B4, OR52N5, OR5F1, OR7A10, OR8K5, OR9K2, OSBPL10, OSR2, OSTN, PABPC5, PAGE4, PARD3, PASD1, PAX3, PAX7, PBX4, PCDH11Y, PCDH15, PCDH19, PCDH9, PCLO, PCSK1N, PCSK2, PCSK5, PDE10A, PDE1C, PDE4B, PDE4D, PDGFA, PDGFD, PDZRN4, PEAK1, PEPD, PHETA2, PHF24, PI4KA, PID1, PIK3R5, PKP3, PLCB1, PLCG2, PLCL1, PLD6, PLEKHA6, PLK2, PLPP1, PLXND1, PNPLA7, PODXL, POF1B, POLH, POLQ, POM121L12, POTEB3, POTEJ, PPDPFL, PPL, PPM1H, PPP1R14D, PPP1R16B, PPP1R3A, PRAMEF20, PRDM11, PRDM16, PRDM9, PRELID2, PRKG1, PRKN, PRLHR, PRPS2, PRR20A, PRR20E, PRRG3, PRSS55, PSG3, PSG8, PSMD12, PTBP2, PTBP3, PTPRN2, PTPRQ, PTPRS, PTPRT, PXDNL, QSOX2, QTMAN, RAB11FIP5, RAG1, RAI2, RAP1GAP2, RAP2B, RARB, RASD2, RASSF9, RBFOX1, RBFOX3, RBL2, RBM43, REC114, RERE, RESP18, RFPL1, RGPD3, RGS10, RGS6, RGS7, RGS7BP, RIMBP2, RIMS3, RND3, RNF17, ROBO2, ROCK1, RPL10L, RPL24, RPRM, RPS10-NUDT3, RPS6KA2, RSU1, RUVBL1, S1PR4, S1PR5, SAMD12, SAMD5, SAMTOR, SAP18, SARDH, SASH1, SBK2, SBSPON, SCARA5, SCARF2, SCML2, SCUBE1, SDK1, SEC16B, SEMA6D, SETD7, SEZ6L, SFRP1, SGIP1, SH3GL3, SH3TC1, SHANK3, SHC2, SHISA6, SHISA9, SHROOM3, SIGLEC15, SIGLEC8, SIX1, SLC12A5, SLC13A1, SLC25A36, SLC25A48, SLC26A4, SLC29A4, SLC30A9, SLC35F1, SLC35F3, SLC39A11, SLC44A5, SLC47A2, SLC60A2, SLC6A12, SLC7A1, SLCO4C1, SLFN11, SLIT2, SLIT3, SLITRK1, SMIM29, SMLR1, SMPD1, SMYD3, SNAP91, SNTG1, SNTG2, SORCS1, SORL1, SOWAHC, SOX3, SP8, SPAG16, SPANXB1, SPANXN1, SPATA19, SPCS3, SPIN2B, SPNS3, SPTBN5, SPTY2D1, SRSF6, SSR1, ST6GAL2, ST6GALNAC3, ST6GALNAC5, STAB1, STAG1, STARD13, STK32C, STXBP6, SYNDIG1, SYT10, SYT14, SYT4, TACR3, TAFA1, TAFA4, TAFA5, TAOK3, TASL, TBC1D22A, TBC1D8, TBCE, TBCEL, TBL1Y, TBR1, TBX15, TBX21, TBX22, TBX3, TCERG1L, TCF7L1, TCFL5, TDRD15, TDRD3, TECRL, TENM1, TENM2, TENT5D, TESMIN, TEX101, TEX29, TFF3, TGFBR3, TGIF2LX, THSD7B, TIAM2, TINCR, TKTL1, TLK1, TLN2, TLX3, TMC1, TMEM132C, TMEM132E, TMEM154, TMEM158, TMEM163, TMEM250, TMSB4Y, TMTC2, TNFRSF11A, TNFRSF19, TNS3, TOX2, TPGS1, TPK1, TPSD1, TRIB2, TRIM5, TRIM61, TRPC3, TRPM1, TRPS1, TRPV6, TSC1, TSEN2, TSHZ3, TSKS, TSPAN18, TTC34, TTLL11, TWIST2, TXNL4A, UBE2D2, UBE2D3, UBE2L6, UBE2V2, UFC1, UGT2B28, UMODL1, UNC13C, UNC5B, URB2, USP11, USP40, USP9X, USPL1, VANGL1, VAV2, VCX3B, VPS33B, VRK2, VSTM2A, VTI1A, VWA5B1, VWC2, VWF, WDFY3, WDR27, WDR44, WNT7B, XAGE2, XIRP2, XKR6, YTHDC1, ZBBX, ZBTB43, ZDHHC11, ZDHHC14, ZEB2, ZFAT, ZFHX3, ZFP90, ZFYVE1, ZHX1-C8orf76, ZMAT4, ZMYND15, ZNF233, ZNF267, ZNF461, ZNF469, ZNF536, ZNF556, ZNF596, ZNF618, ZNF630, ZNF658, ZNF705A, ZNF711, ZNF716, ZNF804B, ZNF853, ZNF98, ZNRF4, ZSCAN18, ZSWIM4, ZSWIM6

Column: media-2.xlsx-9_Placenta_Male_DMRs-geneSymbol
Genes (897): ABCA13, ABCA3, ABCB10, ABCG1, ABHD16B, ABLIM3, ABR, ACAP2, ACKR3, ACSF3, ACSL4, ACTR3B, ACTRT2, ADAMTS1, ADAMTS10, ADAMTS17, ADAMTS2, ADAMTS4, ADAMTSL1, ADAP1, ADCY2, ADGRB1, ADGRD1, ADGRE1, ADM2, AGBL1, AGO2, AGRN, AGTRAP, AHDC1, AHNAK2, AKAIN1, AKAP7, ALG10, ALG1L2, AMELY, AMER1, AMPH, ANAPC5, ANKRD30BL, ANKRD33B, ANKS1B, ANO3, ANTXR2, APTX, AQR, AR, AREG, ARHGAP15, ARHGAP21, ARHGAP42, ARHGEF10L, ARID1A, ARID1B, ARK2N, ARMCX2, ARSJ, ASB18, ASCL4, ASPG, ASTN2, ASXL3, ATAD5, ATF7IP, ATP1A3, ATP2B2, ATP9A, AUTS2, AVL9, BAIAP2L2, BATF, BCHE, BCL11B, BCOR, BEND2, BICD1, BIN1, BIRC6, BMX, BOLL, BPIFB4, BRD3, BRDT, BSPH1, C14orf39, C1QC, C1QL2, C1QTNF8, C4BPA, C8orf34, C9orf72, CA8, CACHD1, CACNA1E, CACNA1H, CACNA1I, CACNA2D1, CACNG8, CADM2, CALN1, CAMK2G, CAMTA1, CAPN8, CARD9, CAVIN3, CBFA2T3, CBLIF, CCBE1, CCDC112, CCDC158, CCDC169-SOHLH2, CCDC175, CCDC185, CCDC187, CCDC42, CCDC71L, CCDC80, CCL25, CCL26, CCN3, CD1D, CD40, CD53, CDC42EP1, CDCA7L, CDH12, CDH13, CDH19, CDH20, CDH23, CDH5, CDH6, CDH8, CDHR2, CELF2, CELF4, CELSR1, CENPVL3, CERS4, CERS6, CHD5, CHMP6, CHPT1, CHST15, CHST3, CIMIP4, CLDN17, CLYBL, CMIP, CNBD1, CNKSR3, CNNM2, CNTLN, CNTN3, CNTN4, CNTN6, CNTNAP3, CNTNAP5, COL11A1, COL12A1, COL18A1, COL19A1, COL4A4, COL5A1, COL5A3, COL6A2, COL9A3, COMMD6, COMMD7, CPA6, CPED1, CPLX1, CPNE8, CPXCR1, CPXM1, CR1L, CRACDL, CREG2, CRISP2, CRISPLD1, CRPPA, CRY1, CSMD1, CSMD2, CSNK1G2, CT83, CTAG2, CTNNA2, CTNNA3, CTPS2, CTSB, CUX1, CWC22, CWF19L1, CYP2W1, CYP4F3, CYTH4, CYTL1, DAB1, DACH1, DCAF12L1, DCAF12L2, DCC, DCLK1, DDI2, DDX3X, DENND2A, DENND5A, DENND6B, DENR, DGCR8, DGKG, DHFR2, DIS3L2, DISC1, DLG2, DLGAP4, DMD, DMRT1, DMRT3, DNAH14, DNAH5, DNAJB6, DNASE1, DOC2B, DOCK3, DOCK4, DOK6, DOK7, DPF1, DPP10, DPP6, DPYSL4, DRC4, DRC8, DRD1, DSCAM, DSCAML1, DTNA, DYM, DYNC2LI1, DYRK4, EBF1, EBF2, EBF3, ECPAS, EDA, EFCAB6, EFNB1, EFR3B, EGLN3, EIF4H, EIF5, EIF5A2, ELF2, ELFN2, ELMOD1, ELOVL7, EMB, EML6, EN1, ENAH, ENTPD8, EOMES, EPHA10, EPHA3, EPHA6, EPHA7, EPM2A, ERBB4, ERBIN, ERC2, ERG, ERICH1, ETS1, EVC2, EXT1, EXTL2, EYS, F13A1, FAM110C, FAM171A1, FAM240A, FAM47B, FAM53A, FAM90A10, FANCC, FARP1, FBP1, FBXL7, FCHO2, FCN2, FGF14, FHIT, FIGNL2, FLRT2, FMN1, FNBP1L, FNDC11, FOXO6, FOXP2, FREM1, FRMD1, FRMD4B, FRMPD4, FSTL5, FXYD6-FXYD2, GABARAPL1, GABRA3, GABRA6, GABRB1, GABRB3, GABRG3, GALNS, GALNT13, GALNT16, GALNT17, GALNT9, GALNTL6, GALR1, GAS1, GAS7, GATA3, GDF6, GDPD4, GEMIN8, GFRA1, GFRA2, GINM1, GLI2, GLIS3, GLT1D1, GMPR, GNAZ, GNB1L, GNG8, GP1BB, GP9, GPC3, GPC6, GPM6B, GPR26, GPR32, GPT2, GRAP2, GREM2, GRIK2, GRIN2A, GRIN3B, GRK5, GRM3, GRM7, GRM8, GRSF1, GRXCR1, GSG1L, GSN, GVQW3, GYS1, H1-0, H1-7, H2BC1, HAPLN2, HAS2, HCK, HCN1, HDAC4, HECW1, HECW2, HHEX, HLX, HMGA2, HMGCS2, HOMER2, HPCAL1, HPSE2, HRH2, HS3ST4, HSFY2, HSPA12A, HTR1F, HYDIN, IDH3A, IGLON5, IGSF5, IL16, IL36R, IL40, IL7R, ILDR2, INHBB, IP6K1, IQCF1, IQSEC1, ISL2, ITGA7, ITGA8, ITPR2, JAK1, JAKMIP3, JPH2, JPH3, KALRN, KANK1, KATNAL2, KAZN, KCNAB2, KCNC2, KCND2, KCNH1, KCNH5, KCNH8, KCNJ2, KCNK10, KCNK2, KCNT1, KCNV1, KCTD8, KIAA0513, KIAA1217, KIAA1671, KIF1C, KIF22, KIF2A, KITLG, KLHL1, KLHL13, KLHL4, KLK5, KRTAP5-11, KRTDAP, LARGE1, LBP, LCN10, LDB2, LDLRAD4, LDOC1, LHX3, LIG4, LINGO2, LMTK1, LMX1A, LOC102723971, LOC102724023, LOC105378947, LOC112268044, LOXL4, LRAT, LRP1B, LRP6, LRP8, LRRC3B, LRRC4C, LRRTM4, LSAMP, LY6H, LY6L, MAB21L4, MACF1, MAD1L1, MAG, MAGEB10, MAGEB16, MAGI1, MALRD1, MAMLD1, MAP3K19, MAP3K7, MAPKAP1, MARCHF4, MB21D2, MCF2L, MDGA2, MECOM, MED10, MEF2C, MEI4, MEIS3, MGAT4C, MGAT5B, MLLT1, MMP16, MMP26, MN1, MOB3A, MROH5, MRPL15, MS4A4A, MSANTD3-TMEFF1, MSANTD4, MSLN, MSRA, MSRB3, MT1HL1, MTAP, MTDH, MTUS2, MUC5AC, MUSK, MXRA8, MYH14, MYO1B, MYOM2, MYT1L, NAALADL2, NAF1, NALCN, NAV3, NBDY, NBEA, NDST4, NECTIN2, NEGR1, NEK6, NETO1, NEURL3, NEXMIF, NFATC1, NFIB, NFIC, NKAIN2, NKD1, NLGN4Y, NLRP1, NLRP8, NME1, NMRK2, NOC4L, NPFFR2, NPHS1, NPIPA7, NPPB, NPTX2, NRN1, NRXN3, NT5C1A, NTM, NTN1, NTSR1, NUCB1, NXN, NXPE1, NYAP2, OBSCN, OGDHL, OLA1, OLFM1, OLFM2, OLFM4, OMA1, OR2L13, OR2L3, OR2Y1, OR3A2, OR4C46, OR4N2, OR51B5, OR52B4, OR52N5, OR5F1, OR7A10, OR8K5, OR9K2, OSBPL10, OSR2, OSTN, PABPC5, PAGE4, PARD3, PASD1, PAX3, PAX7, PBX4, PCDH11Y, PCDH15, PCDH19, PCDH9, PCLO, PCSK1N, PCSK2, PCSK5, PDE10A, PDE1C, PDE4B, PDE4D, PDGFA, PDGFD, PDZRN4, PEAK1, PEPD, PHETA2, PHF24, PI4KA, PID1, PIK3R5, PKP3, PLCB1, PLCG2, PLCL1, PLD6, PLEKHA6, PLK2, PLPP1, PLXND1, PNPLA7, PODXL, POF1B, POLH, POLQ, POM121L12, POTEB3, POTEJ, PPDPFL, PPL, PPM1H, PPP1R14D, PPP1R16B, PPP1R3A, PRAMEF20, PRDM11, PRDM16, PRDM9, PRELID2, PRKG1, PRKN, PRLHR, PRPS2, PRR20A, PRR20E, PRRG3, PRSS55, PSG3, PSG8, PSMD12, PTBP2, PTBP3, PTPRN2, PTPRQ, PTPRS, PTPRT, PXDNL, QSOX2, QTMAN, RAB11FIP5, RAG1, RAI2, RAP1GAP2, RAP2B, RARB, RASD2, RASSF9, RBFOX1, RBFOX3, RBL2, RBM43, REC114, RERE, RESP18, RFPL1, RGPD3, RGS10, RGS6, RGS7, RGS7BP, RIMBP2, RIMS3, RND3, RNF17, ROBO2, ROCK1, RPL10L, RPL24, RPRM, RPS10-NUDT3, RPS6KA2, RSU1, RUVBL1, S1PR4, S1PR5, SAMD12, SAMD5, SAMTOR, SAP18, SARDH, SASH1, SBK2, SBSPON, SCARA5, SCARF2, SCML2, SCUBE1, SDK1, SEC16B, SEMA6D, SETD7, SEZ6L, SFRP1, SGIP1, SH3GL3, SH3TC1, SHANK3, SHC2, SHISA6, SHISA9, SHROOM3, SIGLEC15, SIGLEC8, SIX1, SLC12A5, SLC13A1, SLC25A36, SLC25A48, SLC26A4, SLC29A4, SLC30A9, SLC35F1, SLC35F3, SLC39A11, SLC44A5, SLC47A2, SLC60A2, SLC6A12, SLC7A1, SLCO4C1, SLFN11, SLIT2, SLIT3, SLITRK1, SMIM29, SMLR1, SMPD1, SMYD3, SNAP91, SNTG1, SNTG2, SORCS1, SORL1, SOWAHC, SOX3, SP8, SPAG16, SPANXB1, SPANXN1, SPATA19, SPCS3, SPIN2B, SPNS3, SPTBN5, SPTY2D1, SRSF6, SSR1, ST6GAL2, ST6GALNAC3, ST6GALNAC5, STAB1, STAG1, STARD13, STK32C, STXBP6, SYNDIG1, SYT10, SYT14, SYT4, TACR3, TAFA1, TAFA4, TAFA5, TAOK3, TASL, TBC1D22A, TBC1D8, TBCE, TBCEL, TBL1Y, TBR1, TBX15, TBX21, TBX22, TBX3, TCERG1L, TCF7L1, TCFL5, TDRD15, TDRD3, TECRL, TENM1, TENM2, TENT5D, TESMIN, TEX101, TEX29, TFF3, TGFBR3, TGIF2LX, THSD7B, TIAM2, TINCR, TKTL1, TLK1, TLN2, TLX3, TMC1, TMEM132C, TMEM132E, TMEM154, TMEM158, TMEM163, TMEM250, TMSB4Y, TMTC2, TNFRSF11A, TNFRSF19, TNS3, TOX2, TPGS1, TPK1, TPSD1, TRIB2, TRIM5, TRIM61, TRPC3, TRPM1, TRPS1, TRPV6, TSC1, TSEN2, TSHZ3, TSKS, TSPAN18, TTC34, TTLL11, TWIST2, TXNL4A, UBE2D2, UBE2D3, UBE2L6, UBE2V2, UFC1, UGT2B28, UMODL1, UNC13C, UNC5B, URB2, USP11, USP40, USP9X, USPL1, VANGL1, VAV2, VCX3B, VPS33B, VRK2, VSTM2A, VTI1A, VWA5B1, VWC2, VWF, WDFY3, WDR27, WDR44, WNT7B, XAGE2, XIRP2, XKR6, YTHDC1, ZBBX, ZBTB43, ZDHHC11, ZDHHC14, ZEB2, ZFAT, ZFHX3, ZFP90, ZFYVE1, ZHX1-C8orf76, ZMAT4, ZMYND15, ZNF233, ZNF267, ZNF461, ZNF469, ZNF536, ZNF556, ZNF596, ZNF618, ZNF630, ZNF658, ZNF705A, ZNF711, ZNF716, ZNF804B, ZNF853, ZNF98, ZNRF4, ZSCAN18, ZSWIM4, ZSWIM6
